Paper: PMC3496900
Source: Rummagene, which extracts columns of genes from supplementary tables. Genes are given as human symbols even where the study used another organism, and not in the table's order.

Column: hepatmon-12-10-7492.nxml--Antibody
Caption: MTOR, PI3K, and ERCC1, and positive controls were included according to the manufacturers’ recommendations (**Table 1**)  IHC Antibodiesc-erb-B2EGFRP27PTENMTORPIK3CERCC1
Genes (5): EGFR, ERCC1, IFI27, MTOR, PTEN
